Paper: PMC7251694
Gene lists read by software from the paper's tables and supplementary files (Rummagene). Names were converted to human gene symbols, whatever the organism studied; row order is not kept.

Column: 13023_2020_Article_1404.nxml--Mutated_gene
Caption: ~85% of cases, the disorder is caused by pathogenic variants in the COL1A1 (OMIM 1**2**)  OI genetic nomenclature combined with causative genes and phenotypesCOL1A1166,210259,420166,220COL1A2IFITM5SERPINF1CRTAPP3H1 (LEPRE1)PPIBSERPINH1FKBP10BMP1SP7TMEM38BWNT1CREB3L1SPARCTENT5A (FAM46A)MBTPS2PLOD2MESDPLS3NBASSEC24DCCDC134
Genes (21): BMP1, CCDC134, COL1A1, COL1A2, CREB3L1, CRTAP, FKBP10, IFITM5, MBTPS2, MESD, NBAS, PLOD2, PLS3, PPIB, SEC24D, SERPINF1, SERPINH1, SP7, SPARC, TMEM38B, WNT1
